Gene lists read by software from the paper's tables and supplementary files (Rummagene). Names were converted to human gene symbols, whatever the organism studied; row order is not kept.

Genes (46): NR1D2, ID4, NOLC1, POLR2C, HSPD1, TCEA1, SRSF10, TXNRD1, TOP1, MCM6, MSH6, WDR4, THUMPD1, GART, DKC1, ELOVL5, CDC6, SMC1A, CCT2, TIA1, HSPA2, G3BP1, GREM2, AMD1, GABPB1, STXBP5, MIS12, STIP1, BTN3A1, ZNF398, CDCA2, SEH1L, TAF3, HSPH1, ARRB2, SLC7A2, SORD, TRA2B, EPS8, EGR1, FRYL, KHDRBS3, GNL3, PITPNB, UGDH, PPIF
Column: aging-11-101921-s004.xlsx-GSE59861_12h_EMTAB2086-X2_sets_EMTAB2086_80_vs_30_GSE59861_12h_5cGy
Caption: (Table S3). At the same time, protein folding and cytoskeleton development pathways are down-regulated (**Table S4**)

Genes (88): LRRFIP1, G3BP1, GAPVD1, SFXN1, PALS1, ID4, HSPH1, ZFR, CALD1, TAF13, TRA2B, SMC1A, CAB39, EIF4G1, GABPB1, ZSWIM6, DUSP2, TIMP3, RGS16, GIGYF2, JUN, CCDC91, DKC1, SH3RF1, WNK4, EPRS1, XRN2, TTC9, WNK1, SRSF5, PDP1, TOP1, RGS4, SEH1L, SON, ZNF398, HSPA8, HSPA2, ADAMTS1, SYNCRIP, AIDA, NR3C1, PRRC1, TRA2A, NR1D2, USO1, WASF2, MCM6, GTPBP4, SLAIN2, FOS, YRDC, FGF5, CD44, EREG, EGR1, FRMD3, TXNRD1, KBTBD2, NES, PDE4DIP, SRSF10, RHOBTB1, KHDRBS3, MSH6, CDH11, CDC6, SORD, GREM2, GART, EIF2AK3, AMD1, CAP2, CHST11, HSPA5, SH3KBP1, DCBLD2, ARHGAP26, CCND1, CLDN1, SLC31A1, NEDD9, FAF2, DYNC1H1, CYTH2, NTM, ZNF431, TES
Column: aging-11-101921-s004.xlsx-GSE59861_12h_EMTAB2086-X2_sets_GSE59861_12h_2Gy_GSE59861_12h_5cGy; aging-11-101921-s004.xlsx-GSE59861_12h_GSE55118-X2_sets_GSE59861_12h_2Gy_GSE59861_12h_5cGy
Caption: (Table S3). At the same time, protein folding and cytoskeleton development pathways are down-regulated (**Table S4**)

Genes (7): MSH6, CDC6, MCM6, TXNRD1, SORD, TOP1, SMC1A
Column: aging-11-101921-s004.xlsx-GSE59861_12h_EMTAB2086-X3_sets_EMTAB2086_70_vs_30_GSE59861_12h_2Gy_GSE59861_12h_5cGy; aging-11-101921-s004.xlsx-GSE59861_12h_EMTAB2086-X4_sets_EMTAB2086_70_vs_30_EMTAB2086_80_vs_30_GSE59861_12h_2Gy_GSE59861_12h_5cGy
Caption: (Table S3). At the same time, protein folding and cytoskeleton development pathways are down-regulated (**Table S4**)

Genes (23): ID4, NR1D2, TRA2B, EGR1, G3BP1, CDC6, ZNF398, MSH6, GABPB1, KHDRBS3, HSPH1, GREM2, HSPA2, SORD, AMD1, MCM6, SMC1A, GART, TXNRD1, SEH1L, SRSF10, TOP1, DKC1
Column: aging-11-101921-s004.xlsx-GSE59861_12h_EMTAB2086-X3_sets_EMTAB2086_80_vs_30_GSE59861_12h_2Gy_GSE59861_12h_5cGy
Caption: (Table S3). At the same time, protein folding and cytoskeleton development pathways are down-regulated (**Table S4**)

Genes (5): DMAP1, WASF2, ZNFX1, CCDC22, RRBP1
Column: aging-11-101921-s004.xlsx-GSE59861_12h_GSE55118-X2_sets_GSE55118_middle_vs_young_GSE59861_12h_2Gy
Caption: (Table S3). At the same time, protein folding and cytoskeleton development pathways are down-regulated (**Table S4**)

Genes (611): CBL, KBTBD2, HSPH1, SFXN2, DLX2, ID4, SERPINB2, MOBP, RFC4, EIF2AK1, SYNCRIP, SRSF1, FOXC2, HIPK2, CDKN2C, ETS1, NCAPG2, RBM6, CDCA8, NCALD, NHLRC4, MTHFD2, NTM, NES, VAMP1, CEP55, ESPL1, PTK2, CCN2, CDC6, MCM2, ABCD3, HOXC8, G3BP1, AP3M2, RCAN1, TMEM132B, YWHAG, PRRX1, FEN1, NUP88, YRDC, DEK, H2BC15, FBXO5, SLC7A1, ACER3, SPEN, SHROOM3, RBM8A, CNST, ADPRHL1, EIF4G1, WDR76, ITGB3BP, NVL, HES1, SRPK1, PSTK, TXNIP, CENPQ, MCM7, CDCA5, RRM2, SMTN, ARHGAP24, NUDCD3, CLSTN1, ILF3, SAMD4A, ARHGAP11A, SLC11A2, DNMT1, PRIM1, PPP1R14C, KCMF1, RFC3, THRA, SLC17A6, CTNNB1, FUS, FKBP15, THBS1, TCF19, NEDD4L, RNF145, EZH2, CMTM4, ATXN7L3B, LANCL2, NCAPD3, AMD1, EXOSC2, TM4SF1, CDCA7, AKAP9, FOXC1, MELK, TNFAIP3, UXS1, RAPGEF2, PALS1, MKI67, KHDRBS1, PLAUR, DUSP2, CDK1, FERMT1, NRG1, POLA1, NEIL3, CDT1, LATS2, COQ3, TMEM68, COXFA4, EXO1, RNASEH2A, SCUBE3, RHOB, SLBP, CCDC81, BICD2, ICAM1, SPATS1, NUP205, RELT, DHFR, GTPBP4, PDP1, CDCA2, CCDC22, CENPL, FABP6, SEL1L2, AIDA, CKAP2L, GAPVD1, ZWINT, WASF2, GLI2, CHAF1B, SLC7A2, PKMYT1, MSH6, CDH11, ESCO2, TMEM43, ORC1, SETD7, TSR1, PLK4, LEMD3, FOXD1, ERCC6L, MCM4, TRA2A, PHACTR2, ASB6, PDLIM5, ACAN, PVR, NUDT15, PDSS1, ENC1, WIPF3, PAQR4, GABPB1, TMEM106A, WDR4, ID1, ASF1B, GNPNAT1, CA12, CD86, TAF13, H3-3B, CENPI, PALLD, RIF1, HNRNPR, MIER1, PLEK2, PTTG1IP, GATA2, KIF4A, DENND3, NHSL1, DR1, DKC1, ZNF470, E2F1, LRRC3, ALDH9A1, BARD1, PPM1B, BLTP2, OAS3, LRP8, VCL, FZD1, GJC1, ST3GAL1, CSRP1, RASL11B, IL6, PKP4, SFMBT1, KCTD10, IGFBP3, GRB2, WDR37, DIRAS3, TMEM50A, CAP2, SNRNP40, MYH11, FN3KRP, FOS, PSMC3IP, ANLN, PRPF40A, PARP1, SIPA1L1, PIGW, DCLRE1B, PRIM2, TUFT1, TYMS, TDP1, CALD1, SPRY4, RAPH1, H2AX, RGS12, FKBP9, KCTD15, TIPIN, INHBB, ERCC3, XRN2, JUN, ATP10D, EBNA1BP2, FANCA, OSBPL6, KIF23, NCOA1, HBEGF, KIF11, OXTR, CXCL5, SAFB2, CYTH2, POLA2, ACSL1, TCP1, MAGI2, SKA1, LYN, RPL35A, NIPA1, NLRP3, BRD4, GINS4, CDCA4, PHLDA2, SRRM2, CCDC80, UBE2T, HEATR5A, FGD4, KIF22, CDC42SE2, CENPO, BCOR, WWC1, ADRA1D, JAG1, PDCD1, SMARCA4, TJP2, FOXL1, RAD54L, HMGB2, FAF2, RFC5, TACC3, LMNB1, POLE3, MASTL, TPM4, CD44, DYNC1H1, SRPRB, FYRD1, SLC16A1, ORC6, CHAF1A, TOP1, SHCBP1, DIAPH1, ANKRD11, GINS3, POLE2, EWSR1, HP1BP3, RBM25, PCDH10, TPM3, EXOSC8, GINS1, FRMD3, TTK, SPTLC2, BZW2, VEPH1, IL7R, KIFC1, HEY1, COTL1, BEND3, CREB5, RFC2, EREG, SPC24, RIMKLB, MYO10, CDK5R1, ATF6, SSTR1, SHMT1, DEPDC1, EPS8, PDE4D, E2F8, SHISA7, DNAJC9, OIP5, SCLT1, KLF10, TXNRD1, ANKRD13C, IRX5, ACTN1, HELLS, SHISA2, ING2, RANBP1, WNK4, CENPA, H4C3, DCK, TLE3, NEDD9, RBM42, SKA3, SRSF2, PPIF, DARS2, SPC25, ODC1, NUP214, BLM, MAD2L1, PDCD11, RAD51AP1, CKS2, HNRNPAB, KHDRBS3, PAPSS2, SERPINE1, ANGPTL4, ZNF789, BRCA1, SH3RF1, DNA2, B4GALT4, PYCR2, SSRP1, CLCF1, POLE, RHOBTB1, EXOG, RPS14, SH3KBP1, MEI1, S1PR5, TTC9, SNRPD1, UBE2Z, POLD3, SORD, SAE1, VCP, HMGA2, RPA2, SMAP2, TIMP3, BIRC5, GNB1, RGS16, DEPDC1B, SPAG1, ZNF367, CDC42, ZCCHC17, NUP153, DYNLT1, PNP, TCERG1, RAD51, LYPLA1, FOXP1, PDCD1LG2, USP13, RBM24, MAPK1IP1L, LMNB2, STIL, NCAPH, PPP4R1, SLC25A32, CDK13, DNAJC1, CDK6, WWTR1, ALCAM, DSN1, CDC45, FAM107B, MAP1B, ARMCX4, CDC23, DBF4, PMS1, MAT2A, FGFR3, GREM2, PDPK1, UBASH3B, ATAD2, ABCE1, INSR, KCTD5, MEF2C, SLC30A1, AURKB, SON, ARRB2, USP10, NDC80, E2F2, EHD4, DEFB116, CKAP4, DLX1, RFWD3, LSG1, NRG3, SEC23A, DLGAP4, RBM22, ZNF275, CDC25A, MCM10, SURF4, KANK1, TSEN15, CDK2, ACTR2, STMN4, PURB, BAG5, CFLAR, EIF2S1, IYD, CLDN1, CD83, CASP2, CDCA3, TBL1X, DIDO1, BAZ1B, TEK, CCNA2, XYLT1, STX11, GABBR2, PKNOX1, POLR1E, TMEM154, GTSE1, CENPN, NR2C2AP, CITED2, NFIC, ARRDC4, AMMECR1L, FGF1, ATOH8, CCT5, TWIST1, FMN2, RAD21, RASD1, TMPO, PRC1, CHEK1, IPPK, SLC31A1, ULBP2, TMX4, NXPH3, WSB1, WNK1, CHSY1, PTP4A2, TIA1, S1PR1, HJURP, FCRLB, CCNE2, DTL, MXD3, NCAPG, F3, GMNN, GLIS3, HMGB1, RACGAP1, SPAG5, ARGLU1, NUSAP1, MALL, SERPINB8, PBK, ASPH, SRP19, TLN1, LMO3, PSRC1, NMNAT2, NCOA3, HSPA8, KIF2C, CHST3, MB, GLIPR1, RRBP1, EPX, VEGFC, LRRC59, SACK1D, RRM1, DUSP1, SMARCC1, GCLM, LMAN2L, TES, SRSF6, SKP2, CAB39, CLIC4, LRRFIP1, GART, NOG, TMEM220, GINS2, SRSF7, STMN1, AURKA, NUAK1, MCM3, CDC25C, MCM6, TULP3, MCFD2, CALR, CHD4, BUB3, DOCK7, SMC1A, ARPC5L, SLC7A6, FAM120A, CCND1, CBLN2, ETV5, HAUS8, KCTD20, PPIA, TPX2, FANCI, PICALM, SLC38A1, FLT1, UHRF1, CCNJL, CDKL3, CCNF, MND1, CLSPN, HNRNPD, TRIP13, CHD1L, FGF5, HNRNPA0, LCP1, TRA2B, RNFT1
Column: aging-11-101921-s004.xlsx-GSE59861_24h_EMTAB2086-X1_sets_GSE59861_24h_2Gy; aging-11-101921-s004.xlsx-GSE59861_24h_GSE55118-X1_sets_GSE59861_24h_2Gy
Caption: (Table S3). At the same time, protein folding and cytoskeleton development pathways are down-regulated (**Table S4**)

Genes (482): GNB1, CAB39, FBXO5, PURB, ULBP3, KBTBD2, SLC31A1, SNRPD1, FOXP1, SRRM2, CSTF2, SSTR1, SPAG1, GLI2, PNP, CLIC4, UBXN2A, MLEC, CCND3, LRRFIP1, GINS4, CAMKK2, SRI, CDK6, CENPQ, VPS35, ST3GAL1, IPPK, CITED2, NMNAT2, BCOR, ZWINT, PRIM1, DTD1, INHBB, WSB1, CTNNB1, ARPC5L, NUP88, EPS8, H2BC21, RAD18, ANKRD11, YKT6, BRCA1, IDH3A, IGFBP3, POLE2, TXNRD1, AP3M2, DEK, RHOBTB1, PDE4DIP, DCUN1D4, EWSR1, RRM1, PLXNA2, GCLM, NEDD9, NFATC2IP, FYRD1, CENPN, MAP3K2, ACTN1, SAE1, MALL, MCM6, PDP1, BARD1, BECN1, GJA5, ITGB1BP1, WNK1, SSR3, PLAUR, SFXN2, PHACTR2, MCM4, SLC16A1, RPS14, PPP4R1, CORO1C, TIMP3, PAIP1, RAD51AP1, FGD4, PDLIM5, ABL2, GINS2, SMG7, KLHL9, MEF2C, PGM2, VEGFC, SRP19, DENND3, ID3, EIF2S1, PI4K2B, FCRLB, HNRNPD, RCAN1, CNST, LSG1, BICC1, POLE3, DTL, IQGAP1, ABCE1, TXNIP, PSME4, ETS1, TNFAIP3, SLC7A6, ELF1, CAPZA1, EMP1, MAS1L, STK17A, ALCAM, SPTLC2, DUSP2, RFC4, RPA2, RBM24, EXO1, TOP1, WWTR1, MYOCD, DNMT1, PHTF2, NES, SMAD3, ESCO2, DNAJC1, PPP3R1, ILF3, PKMYT1, JAG1, IRX5, BUB3, SH3KBP1, ARGLU1, DHFR, CAP2, ORC1, STIL, CCT2, ATF7, TIA1, MEI1, TMEM220, FGFR3, MASTL, DCBLD2, WASF2, GNL3, CDH11, SLC38A1, CDKL3, SAFB2, RPP30, DNAJC9, PDK1, TDG, UBASH3B, DLX1, POLR2C, HAT1, DIAPH3, FOS, ID1, ENC1, SAMD4A, PAPSS2, GLIPR1, STIM2, IL7R, EBNA1BP2, CREB5, BICD2, TAF13, LCP1, PICALM, NCALD, XRCC4, LRP2, CLSPN, NEDD4L, ORC6, NTM, SKP2, INPP5A, SRSF7, CDC6, SETD7, SLC35D1, CBL, MAP1B, SMARCA2, ADRA1D, E2F8, STIP1, CXCL5, HSPA5, ALDH18A1, ITGB1BP2, FLT1, BIRC3, CDC25A, SGMS1, SHISA2, SH3RF1, SLC30A7, KIRREL3, GLIS3, TMED2, TRIP12, RFC2, SRSF5, GNPNAT1, TBL1X, IL6, VCL, GEN1, CPPED1, GATA2, DCAF7, RFC3, COQ3, RASL11B, FOXC2, DUSP1, ZNF544, UFM1, JUN, CCT5, EFR3A, PTK2, SERPINB8, FPGS, YWHAG, STX12, FGF1, TMPO, IMPA1, ETV5, S1PR1, NFIC, SLC7A2, CENPL, MYBL1, BEND3, TSPAN31, RBM6, MCM3, RRM2, FOXC1, PDCD1LG2, WNK4, RBM25, ZNF326, RFWD3, WDR4, GABBR2, TOMM20, KCTD20, LARP7, MCFD2, TSEN15, MYO10, TMEM47, ZFR, ATXN7L3B, TUFT1, FAM120A, CD44, NCOA1, NUP160, GART, FUS, PPM1B, HP1BP3, PGGT1B, NUP43, ZBTB43, B3GNT2, TANK, MBD4, MPHOSPH6, GINS1, SERPINE1, DYNLT1, HSPA8, MED6, VEPH1, KDM4A, RPL4, ING3, ZNF410, CALD1, NR3C1, NRG1, SYNCRIP, TMEM68, ARHGAP24, ACTR2, SMC1A, MCM10, HSPD1, ATAD2, CLCF1, HADHA, TRA2B, RBM22, ENTPD7, LANCL2, ZNFX1, AADAT, ARL2BP, UHRF1, PHLDA2, GTPBP4, CSRP1, GINS3, TMEM106A, CFLAR, SEC63, CDT1, TTC19, MICAL3, EHD1, TJP2, GOLPH3, HBEGF, MPZL1, HSPA14, NCEH1, SERBP1, ACOT11, NSUN2, VPS45, ABHD3, PALS1, COQ10B, SCLT1, WDR76, PWP1, ANGPTL4, PLEK2, GREM2, TCERG1, ENAH, KRT72, CDC42SE1, STARD7, DNAJB4, ELK4, GAPVD1, HEATR5A, RNF145, ARRDC4, GNB4, EREG, PPIA, PITPNB, OXTR, PEBP4, CHD4, TMEM154, TCF19, RGS4, NOL10, RIMKLB, RNFT1, TRA2A, SLC30A1, CCND1, ACBD3, FAM107B, GABPB1, RBM8A, DKC1, HSPH1, HMGA2, RAD51, USP10, UBE2D2, ULBP2, WDR43, SCG5, RGS12, CD83, SON, KCNH6, FRMD3, SRSF3, GMPPA, MBNL1, NUFIP2, RRBP1, S1PR5, PPIL1, FAF2, IL18R1, NOG, SLC25A32, LYN, CDC73, F3, TMX3, RAD21, CLDN1, CDCA7, PTPN2, CDCA2, LRRC59, WDR37, EIF2AK1, SHC4, ABCD3, RAB6A, DYNC1H1, PRRX1, ZNF367, SERPINB2, AMOTL1, TES, UBE2L3, STEAP1, EIF4G1, SRSF1, MAT2A, ID4, SRSF6, FGF5, NT5E, ANKRD13C, TPM3, ATF3, ATP2B4, YRDC, SLC7A1, BZW2, PVR, SPAG9, ELL2, CDC45, UBE2G2, XYLT1, RSRC2, SHROOM3, NDEL1, H3-3B, NR1D2, MIER1, GPD2, LRP8, CYTH2, ZNF175, SRSF2, FERMT1, ASPH, ZDHHC23, G3BP1, PTGS2, ZC3H7A, UBE2T, AIDA, DLX2, ODC1, DIRAS3, FANCD2, PPIF, TIPIN, CCNE2, B4GALT4, SRPRB, MTHFD2, TM4SF1, TTC9, FEN1
Column: aging-11-101921-s004.xlsx-GSE59861_24h_EMTAB2086-X1_sets_GSE59861_24h_5cGy; aging-11-101921-s004.xlsx-GSE59861_24h_GSE55118-X1_sets_GSE59861_24h_5cGy
Caption: (Table S3). At the same time, protein folding and cytoskeleton development pathways are down-regulated (**Table S4**)

Genes (163): SORD, SMC1A, MKI67, ORC1, RFC4, SMARCC1, FEN1, GINS2, CDCA2, SHCBP1, TLE3, STIL, SPC24, SRSF2, ZNF367, NCAPD3, NUP88, BIRC5, KIF2C, TIPIN, LMNB2, DIRAS3, SMAP2, DNMT1, PLK4, SMARCA4, GMNN, OAS3, CASP2, UBE2T, NCAPH, RFWD3, TOP1, CENPA, PCDH10, CHAF1A, MND1, RRM1, SKA3, MCM2, DNA2, RIMKLB, RFC5, FANCA, DSN1, NR2C2AP, SSRP1, PSRC1, NUP205, RFC2, E2F1, ARRB2, RANBP1, CDC45, CDKN2C, TRIP13, TXNRD1, SPEN, CDC6, GINS1, MAD2L1, SPAG5, RAD54L, DEPDC1B, TCF19, DTL, RNASEH2A, AURKB, PARP1, NUSAP1, MSH6, NCAPG2, EXO1, SHMT1, ESPL1, FANCI, TYMS, CDCA3, WDR76, DNAJC9, TACC3, SACK1D, RPA2, OIP5, CCNA2, KIFC1, POLE, BLM, CEP55, CDCA7, PRIM1, RAD51AP1, E2F8, POLA1, DHFR, SRSF7, H3-3B, TMPO, ESCO2, KIF22, RAD51, NUP214, PKMYT1, NEIL3, WWC1, SRSF1, KIF4A, SNRNP40, HIPK2, HNRNPD, GINS3, ZWINT, CDK1, BEND3, TCERG1, CDCA4, GATA2, KHDRBS1, SNRPD1, CHAF1B, CDCA5, SPC25, CDC25C, TDP1, MCM6, ASF1B, POLD3, HJURP, COQ3, HMGB2, CHEK1, LMNB1, MCM4, PRC1, PBK, CENPO, RACGAP1, MCM7, MCM3, H2AX, ITGB3BP, MXD3, ODC1, HELLS, H4C3, EXOSC2, HAUS8, POLE2, EXOSC8, NDC80, CDCA8, DCLRE1B, CCNF, RFC3, EZH2, UHRF1, GTSE1, POLA2, ATAD2, SFXN2, KIF11, CDC25A, MCM10
Column: aging-11-101921-s004.xlsx-GSE59861_24h_EMTAB2086-X2_sets_EMTAB2086_70_vs_30_GSE59861_24h_2Gy
Caption: (Table S3). At the same time, protein folding and cytoskeleton development pathways are down-regulated (**Table S4**)

Genes (69): SMC1A, POLE2, GINS3, EXO1, PKMYT1, HSPD1, HNRNPD, DHFR, DTL, ZNF326, SRSF7, SRSF2, RFWD3, FANCD2, FEN1, MCM4, RAD51AP1, ZWINT, GATA2, IL18R1, RPA2, TMPO, RPP30, MBD4, ESCO2, E2F8, RAD51, RFC3, CDC25A, GEN1, TXNRD1, NUP88, RFC2, ODC1, BEND3, RIMKLB, DIRAS3, UBE2T, TCF19, DNMT1, ULBP3, MCM3, GINS2, SNRPD1, ATAD2, ZNF367, TOP1, TCERG1, MCM6, PPIL1, TIPIN, CDCA7, CDC45, SRSF1, MCM10, UHRF1, RFC4, STIL, GINS1, RRM1, CDC6, H3-3B, COQ3, SFXN2, CDCA2, ORC1, DNAJC9, PRIM1, WDR76
Column: aging-11-101921-s004.xlsx-GSE59861_24h_EMTAB2086-X2_sets_EMTAB2086_70_vs_30_GSE59861_24h_5cGy
Caption: (Table S3). At the same time, protein folding and cytoskeleton development pathways are down-regulated (**Table S4**)

Genes (275): POLE, CENPL, EXOSC2, GMNN, SNRNP40, SRSF2, TCERG1, CDC25A, HIPK2, DIDO1, PAQR4, ITGB3BP, DCLRE1B, DHFR, NEIL3, HSPH1, MKI67, MCM4, MELK, DEK, SAE1, NUSAP1, TBL1X, CHAF1B, NDC80, CBL, HNRNPAB, DNMT1, ARRB2, MEF2C, CCNE2, PRC1, KHDRBS1, GINS4, TXNRD1, MCM2, CDCA5, GINS1, MASTL, ESPL1, H2BC15, SFXN2, HMGB2, HNRNPA0, TTK, NUP205, PRIM1, TRA2B, AURKB, DNA2, BLM, SFMBT1, CDT1, MCM10, LRRC59, CDC23, ORC6, SMAP2, RBM22, E2F8, EXOG, TJP2, PPIF, BUB3, PRPF40A, NCAPH, MCM6, DIRAS3, NFIC, MCM7, HAUS8, TCF19, EPS8, KIF23, G3BP1, SORD, RAD54L, STIL, GJC1, BEND3, GATA2, ORC1, MSH6, CDK2, RAD51AP1, PLK4, SKA1, FANCA, ID4, LANCL2, UHRF1, UBE2T, COQ3, RIF1, NCAPD3, ERCC6L, NUP153, RAD21, FEN1, GART, CCNA2, CDKN2C, GINS2, PIGW, SCLT1, RFWD3, BRCA1, LSG1, TPX2, FUS, BIRC5, BARD1, RRM2, POLR1E, ZNF367, USP13, WDR76, TULP3, LMNB2, ESCO2, CHD1L, PRRX1, NUP88, KIF4A, CENPO, ARHGAP11A, NUP214, GNPNAT1, RFC5, ODC1, SNRPD1, TIPIN, HNRNPD, SLBP, HJURP, TSEN15, RPA2, SLC7A1, PDSS1, MCM3, NVL, DARS2, POLA1, SKP2, EZH2, RGS12, CEP55, KHDRBS3, MAD2L1, CENPN, CLSPN, LMNB1, CDCA2, CDCA7, CCT5, GTSE1, GABPB1, RFC4, SLC7A2, ERCC3, PDCD11, RNASEH2A, PRIM2, MXD3, CDK1, RFC3, TDP1, DTL, ASF1B, SSRP1, CHD4, AMD1, POLE2, WDR4, SRSF1, FBXO5, STMN1, TRIP13, RACGAP1, SRSF6, DEPDC1B, ANKRD11, NCAPG2, MND1, PSMC3IP, FN3KRP, EWSR1, CENPA, SKA3, FANCI, PPM1B, KIF11, SPC25, TMEM220, OAS3, TMPO, TYMS, RAD51, EXO1, PKMYT1, RANBP1, DKC1, OIP5, CASP2, EXOSC8, PMS1, E2F1, SHMT1, SHCBP1, CDCA3, ANLN, CA12, HNRNPR, NUDT15, GREM2, SMARCA4, RRM1, RFC2, FERMT1, PBK, MAT2A, PARP1, KIF2C, DNAJC9, LMAN2L, H2AX, CHAF1A, SMARCC1, PSRC1, HMGB1, EBNA1BP2, KIFC1, ID1, TOP1, WWC1, H4C3, CHEK1, SPEN, SACK1D, ILF3, DBF4, CDCA8, POLD3, POLA2, CDCA4, KIF22, DEPDC1, SRSF7, ATAD2, CENPI, CKAP2L, AURKA, NR2C2AP, CDC6, CENPQ, CDC45, ZWINT, CDC25C, SMC1A, CKS2, CCNF, NHSL1, TIA1, SPAG5, TLE3, H3-3B, SPC24, HELLS, DSN1, BRD4, TCP1, TACC3, NCAPG, BAZ1B, GINS3
Column: aging-11-101921-s004.xlsx-GSE59861_24h_EMTAB2086-X2_sets_EMTAB2086_80_vs_30_GSE59861_24h_2Gy
Caption: (Table S3). At the same time, protein folding and cytoskeleton development pathways are down-regulated (**Table S4**)

Genes (153): DNMT1, CENPL, PRIM1, FANCD2, SKP2, RAD51, PTPN2, CSTF2, DIRAS3, CCT5, HSPA14, CENPQ, DKC1, RGS12, CHD4, DHFR, ORC6, TIA1, MASTL, RSRC2, SLC7A2, EWSR1, LARP7, H3-3B, SFXN2, ID4, NFIC, WDR4, NR1D2, PKMYT1, POLE2, ILF3, GPD2, SRSF1, MED6, CENPN, LSG1, G3BP1, GNPNAT1, WDR76, SCLT1, RRM2, RPA2, MPHOSPH6, SRSF2, ESCO2, CLSPN, FEN1, SNRPD1, IDH3A, MCM3, SRSF6, DNAJC9, NUP88, DEK, ANKRD11, TOP1, DIAPH3, GINS4, RFC4, ORC1, MAT2A, GNL3, MCM4, CDC45, UBXN2A, SMARCA2, ZNF367, RPP30, AADAT, POLR2C, TXNRD1, GEN1, STIP1, GINS2, NUP43, CDC6, RFC2, HSPH1, GREM2, CCNE2, TCF19, MCM6, PRRX1, CBL, FUS, E2F8, COQ3, RFC3, ID1, CDCA7, GINS3, NUP160, UBE2T, FERMT1, RRM1, EXO1, ATAD2, ULBP3, HSPD1, GINS1, CDT1, TCERG1, HAT1, PPIF, TIPIN, TRA2B, RBM22, IL18R1, LRRC59, BARD1, CDCA2, TBL1X, RFWD3, SRSF7, TSEN15, RAD51AP1, GATA2, GABPB1, TJP2, SRSF3, SLC35D1, ING3, BRCA1, CDC25A, MCM10, PPIL1, BUB3, UHRF1, PPM1B, ZNF326, ODC1, EPS8, SLC7A1, FBXO5, RAD18, STIL, PITPNB, CCT2, BEND3, LANCL2, EBNA1BP2, ZWINT, SAE1, TMPO, TMEM220, ABHD3, SMC1A, DTL, GART, RAD21, MEF2C, HNRNPD
Column: aging-11-101921-s004.xlsx-GSE59861_24h_EMTAB2086-X2_sets_EMTAB2086_80_vs_30_GSE59861_24h_5cGy
Caption: (Table S3). At the same time, protein folding and cytoskeleton development pathways are down-regulated (**Table S4**)

Genes (317): ODC1, NEDD9, WDR37, DUSP1, CAB39, SYNCRIP, ANGPTL4, POLE2, RFC2, CSRP1, CCNE2, TRA2A, DIRAS3, STIL, YRDC, WASF2, DENND3, SLC7A6, KBTBD2, CDH11, ABCE1, LYN, RNFT1, OXTR, NUP88, WDR76, TTC9, SLC7A2, SLC31A1, RHOBTB1, SLC38A1, SAMD4A, CTNNB1, LCP1, BUB3, FGF1, RGS12, PALS1, AIDA, MALL, IRX5, CFLAR, FLT1, GINS2, ASPH, CCT5, SMC1A, TMPO, LRP8, BEND3, SHROOM3, ULBP2, SAFB2, PPIA, CALD1, H3-3B, GATA2, RASL11B, G3BP1, SPTLC2, MAP1B, CREB5, DLX2, RBM25, CXCL5, SCLT1, CENPL, ARPC5L, FOXC2, HP1BP3, TCF19, CAP2, SPAG1, SRSF1, CNST, CDT1, DLX1, CYTH2, IGFBP3, PHLDA2, DYNLT1, SON, ABCD3, PTK2, ID4, SRP19, VEPH1, TPM3, RBM8A, PDCD1LG2, NOG, RCAN1, USP10, PPM1B, CDC6, UBE2T, ANKRD13C, MCM3, TMEM154, ID1, ESCO2, DUSP2, RFC3, ARGLU1, MCM6, DEK, PLAUR, FERMT1, PPIF, GART, RPA2, EXO1, DHFR, PNP, CENPQ, TSEN15, TNFAIP3, S1PR1, MCM4, SRRM2, ATXN7L3B, TXNRD1, CLIC4, SERPINB2, CDKL3, MEI1, RFC4, CBL, FAF2, SHISA2, AP3M2, BARD1, ARRDC4, CLDN1, FBXO5, NMNAT2, HSPA8, PRRX1, FYRD1, FUS, GREM2, FGD4, NEDD4L, DNAJC1, CD83, COQ3, SETD7, BICD2, VEGFC, CDK6, E2F8, TCERG1, ACTR2, MCFD2, RRM2, TBL1X, MYO10, FCRLB, BZW2, MEF2C, TMEM220, DNMT1, GLIPR1, WNK4, ACTN1, DNAJC9, TXNIP, ORC1, EIF4G1, ANKRD11, GAPVD1, ATAD2, SAE1, RAD21, GINS4, FOXP1, JUN, RBM22, TES, SH3RF1, ARHGAP24, GLI2, RRBP1, CDC45, ZWINT, EBNA1BP2, FAM120A, SFXN2, GINS1, SRSF2, NFIC, SKP2, RPS14, HNRNPD, HBEGF, SNRPD1, PVR, LANCL2, TAF13, KCTD20, RBM6, PLEK2, MAT2A, NES, PPP4R1, EPS8, ADRA1D, SSTR1, F3, GINS3, GLIS3, WWTR1, WDR4, FRMD3, DKC1, UHRF1, CCND1, CDC25A, GNPNAT1, HEATR5A, B4GALT4, RAD51, GCLM, SLC25A32, RRM1, PDP1, EREG, INHBB, EIF2AK1, MTHFD2, S1PR5, FAM107B, LRRC59, TIMP3, PHACTR2, TMEM68, PURB, TUFT1, NCOA1, EWSR1, PAPSS2, ST3GAL1, CDCA2, ORC6, XYLT1, JAG1, ZNF367, HMGA2, GABPB1, WNK1, NRG1, TMEM106A, GABBR2, CHD4, FGFR3, RFWD3, LSG1, TJP2, NTM, WSB1, DTL, MIER1, PDLIM5, TM4SF1, RIMKLB, FOS, PICALM, FGF5, VCL, TIPIN, BCOR, PKMYT1, HSPH1, NCALD, SRSF6, SLC16A1, MASTL, SERPINE1, YWHAG, GNB1, RAD51AP1, DYNC1H1, POLE3, BRCA1, EIF2S1, IPPK, SERPINB8, CENPN, CLCF1, TRA2B, FEN1, PRIM1, UBASH3B, RBM24, SRPRB, MCM10, ETS1, LRRFIP1, ETV5, TOP1, SH3KBP1, ENC1, FOXC1, IL7R, TIA1, ALCAM, SLC30A1, GTPBP4, IL6, SLC7A1, CLSPN, RNF145, ILF3, SRSF7, CD44, CITED2, CDCA7
Column: aging-11-101921-s004.xlsx-GSE59861_24h_EMTAB2086-X2_sets_GSE59861_24h_2Gy_GSE59861_24h_5cGy; aging-11-101921-s004.xlsx-GSE59861_24h_GSE55118-X2_sets_GSE59861_24h_2Gy_GSE59861_24h_5cGy
Caption: (Table S3). At the same time, protein folding and cytoskeleton development pathways are down-regulated (**Table S4**)

Genes (161): MCM4, SPEN, RPA2, CHEK1, RNASEH2A, NCAPD3, OAS3, PBK, WDR76, CDKN2C, RFC4, CDCA7, CHAF1A, POLA1, HMGB2, ITGB3BP, CDCA2, ATAD2, CDC45, NCAPH, TACC3, CASP2, TIPIN, MAD2L1, CDK1, UHRF1, RFWD3, TDP1, RRM1, SSRP1, DNAJC9, POLE, POLD3, SRSF2, KIF11, MND1, SRSF1, HIPK2, H4C3, GINS3, DNA2, SORD, EXOSC2, POLA2, SRSF7, SFXN2, SMARCA4, NUSAP1, SPC24, SNRPD1, DCLRE1B, TCERG1, HJURP, ARRB2, UBE2T, DEPDC1B, GINS2, SHCBP1, GATA2, CENPO, PLK4, WWC1, MCM3, COQ3, TLE3, SKA3, CDCA8, KIF2C, MXD3, ZWINT, FANCI, PARP1, NUP205, STIL, E2F8, AURKB, LMNB1, NEIL3, SMC1A, PKMYT1, NR2C2AP, KIFC1, CHAF1B, BLM, EXO1, TCF19, MSH6, CCNA2, PRIM1, TRIP13, HAUS8, BEND3, TXNRD1, SACK1D, POLE2, RFC3, HELLS, SNRNP40, H3-3B, MCM2, SHMT1, CDC25A, KIF22, H2AX, CENPA, RFC2, NDC80, SPC25, ZNF367, DSN1, TYMS, DTL, TOP1, EZH2, RANBP1, CDCA3, GTSE1, ODC1, CDC6, CDCA4, DIRAS3, MKI67, RAD51, CDC25C, KIF4A, RAD51AP1, PRC1, MCM10, SPAG5, OIP5, ESPL1, FEN1, ORC1, GMNN, SMAP2, GINS1, CEP55, MCM7, LMNB2, ASF1B, FANCA, RFC5, CCNF, MCM6, NUP88, DHFR, HNRNPD, CDCA5, NUP214, RACGAP1, BIRC5, SMARCC1, NCAPG2, ESCO2, EXOSC8, PSRC1, E2F1, KHDRBS1, DNMT1, RAD54L, TMPO
Column: aging-11-101921-s004.xlsx-GSE59861_24h_EMTAB2086-X3_sets_EMTAB2086_70_vs_30_EMTAB2086_80_vs_30_GSE59861_24h_2Gy
Caption: (Table S3). At the same time, protein folding and cytoskeleton development pathways are down-regulated (**Table S4**)

Genes (67): IL18R1, PPIL1, MCM3, CDCA2, EXO1, WDR76, SNRPD1, RFC4, FANCD2, HNRNPD, NUP88, PRIM1, CDC6, RFC3, RAD51, DHFR, TIPIN, TCF19, SRSF1, ZNF367, CDC45, TCERG1, RRM1, GINS2, MCM10, ODC1, BEND3, GINS1, COQ3, RPP30, MCM4, STIL, ZWINT, GINS3, RPA2, CDCA7, RFWD3, HSPD1, E2F8, TMPO, TOP1, SMC1A, ATAD2, ULBP3, PKMYT1, TXNRD1, UHRF1, SFXN2, SRSF2, RAD51AP1, CDC25A, DNMT1, SRSF7, FEN1, GATA2, DIRAS3, DNAJC9, ORC1, MCM6, DTL, UBE2T, POLE2, ESCO2, ZNF326, RFC2, GEN1, H3-3B
Column: aging-11-101921-s004.xlsx-GSE59861_24h_EMTAB2086-X3_sets_EMTAB2086_70_vs_30_EMTAB2086_80_vs_30_GSE59861_24h_5cGy
Caption: (Table S3). At the same time, protein folding and cytoskeleton development pathways are down-regulated (**Table S4**)

Genes (60): MCM10, STIL, ATAD2, H3-3B, TCERG1, CDC6, RFWD3, TIPIN, ESCO2, POLE2, GATA2, DHFR, PKMYT1, MCM3, UBE2T, TOP1, SMC1A, COQ3, RFC3, PRIM1, SRSF7, RPA2, TCF19, NUP88, SRSF2, EXO1, RFC2, ZWINT, MCM6, WDR76, CDC45, E2F8, GINS1, DIRAS3, FEN1, RRM1, ZNF367, TXNRD1, TMPO, ODC1, RFC4, RIMKLB, SNRPD1, UHRF1, CDCA7, DNAJC9, DNMT1, HNRNPD, CDCA2, BEND3, RAD51AP1, RAD51, CDC25A, MCM4, SFXN2, GINS3, DTL, ORC1, SRSF1, GINS2
Column: aging-11-101921-s004.xlsx-GSE59861_24h_EMTAB2086-X3_sets_EMTAB2086_70_vs_30_GSE59861_24h_2Gy_GSE59861_24h_5cGy
Caption: (Table S3). At the same time, protein folding and cytoskeleton development pathways are down-regulated (**Table S4**)

Genes (118): CHD4, ATAD2, RAD51AP1, TMPO, SRSF2, GINS1, CCNE2, DHFR, NUP88, MCM6, HNRNPD, MASTL, WDR76, TSEN15, DIRAS3, ODC1, PPIF, EXO1, E2F8, EBNA1BP2, CDC6, ILF3, UHRF1, TIA1, GINS4, GNPNAT1, TCERG1, LSG1, SFXN2, ANKRD11, LRRC59, RRM2, FEN1, CLSPN, DKC1, TBL1X, SLC7A1, GART, SCLT1, ORC6, RPA2, PRIM1, GINS2, PKMYT1, RFC4, COQ3, FUS, EWSR1, RRM1, CCT5, CDCA2, GABPB1, ID4, FERMT1, SAE1, HSPH1, BUB3, TOP1, SRSF1, NFIC, SMC1A, ZNF367, SLC7A2, H3-3B, RAD51, TMEM220, LANCL2, BEND3, ESCO2, STIL, MCM10, SNRPD1, MCM4, SRSF6, TRA2B, BARD1, ID1, CENPN, SKP2, FBXO5, RFC3, CDC25A, PPM1B, RBM22, CDCA7, GREM2, MAT2A, ZWINT, CENPL, EPS8, CENPQ, UBE2T, DEK, RGS12, CDT1, SRSF7, RFC2, WDR4, PRRX1, MEF2C, MCM3, DTL, TCF19, CBL, DNMT1, RFWD3, TJP2, TIPIN, DNAJC9, BRCA1, RAD21, GINS3, GATA2, TXNRD1, CDC45, POLE2, ORC1, G3BP1
Column: aging-11-101921-s004.xlsx-GSE59861_24h_EMTAB2086-X3_sets_EMTAB2086_80_vs_30_GSE59861_24h_2Gy_GSE59861_24h_5cGy
Caption: (Table S3). At the same time, protein folding and cytoskeleton development pathways are down-regulated (**Table S4**)

Genes (59): ORC1, DNMT1, SFXN2, RFC3, GINS1, GATA2, TMPO, RRM1, TCERG1, HNRNPD, ATAD2, H3-3B, TIPIN, RPA2, NUP88, CDC6, FEN1, CDCA2, GINS2, ODC1, RFC2, PKMYT1, DIRAS3, ZNF367, ESCO2, CDCA7, BEND3, POLE2, SRSF1, WDR76, UBE2T, RAD51, TCF19, SRSF2, DNAJC9, TXNRD1, SNRPD1, STIL, MCM3, MCM10, RFWD3, CDC45, MCM4, UHRF1, SRSF7, TOP1, E2F8, RAD51AP1, RFC4, GINS3, EXO1, MCM6, DHFR, SMC1A, ZWINT, PRIM1, COQ3, DTL, CDC25A
Column: aging-11-101921-s004.xlsx-GSE59861_24h_EMTAB2086-X4_sets_EMTAB2086_70_vs_30_EMTAB2086_80_vs_30_GSE59861_24h_2Gy_GSE59861_24h_5cGy
Caption: (Table S3). At the same time, protein folding and cytoskeleton development pathways are down-regulated (**Table S4**)

Genes (8): CCDC22, THRA, PYCR2, TLE3, JAG1, HES1, RRBP1, WASF2
Column: aging-11-101921-s004.xlsx-GSE59861_24h_GSE55118-X2_sets_GSE55118_middle_vs_young_GSE59861_24h_2Gy
Caption: (Table S3). At the same time, protein folding and cytoskeleton development pathways are down-regulated (**Table S4**)

Genes (5): RRBP1, ZNFX1, WASF2, MYOCD, JAG1
Column: aging-11-101921-s004.xlsx-GSE59861_24h_GSE55118-X2_sets_GSE55118_middle_vs_young_GSE59861_24h_5cGy
Caption: (Table S3). At the same time, protein folding and cytoskeleton development pathways are down-regulated (**Table S4**)

Genes (5): GMPPA, OXTR, ZNFX1, ABL2, AMOTL1
Column: aging-11-101921-s004.xlsx-GSE59861_24h_GSE55118-X2_sets_GSE55118_old_vs_young_GSE59861_24h_5cGy
Caption: (Table S3). At the same time, protein folding and cytoskeleton development pathways are down-regulated (**Table S4**)

Paper: PMC6520014 (part 5 of 5)
